Paper: PMC3089680
Gene lists read by software from the paper's tables and supplementary files (Rummagene). Names were converted to human gene symbols, whatever the organism studied; row order is not kept.

Column: v1.xml-Table_2-Gene_name
Genes (7): PPARG, PRKAB2, FTO, ADIPOQ, NR5A2, PRKAB1, PRKAA2
